Source: Rummagene, which extracts columns of genes from supplementary tables. Genes are given as human symbols even where the study used another organism, and not in the table's order.

Genes (13): CYBA, CYBB, DUOX1, DUOX2, DUOXA1, DUOXA2, NCF1, NOX1, NOX3, NOX4, NOX5, NOXA1, NOXO1
Column: v1.xml-Table_1-NOX

Paper: PMC12285607
